Paper: PMC4075192
Source: Rummagene, which extracts columns of genes from supplementary tables. Genes are given as human symbols even where the study used another organism, and not in the table's order.

Column: v1.xml-Table_1-CYP_Isoform
Genes (5): CYP2B6, CYP2C19, CYP3A4, CYP2C9, CYP2C8
